Source: Rummagene, which extracts columns of genes from supplementary tables. Genes are given as human symbols even where the study used another organism, and not in the table's order.

Genes (8): PRRC2C, BLK, NR3C2, AGTR2, WNK1, MOV10, PIK3CG, ARHGAP42
Column: 41598_2021_Article_88848.nxml--Gene
Caption: non-significant. Statistically significant differences in expressions of the respective genes are presented in Table **7**  Statistically significant differences of gene expressions between pre-HCT and post-HCT groups and the obesity control groupPre-HCT vs. obesityAGTR2BLKFLJ32810MOV10TMEM133WNK1Post-HCT vs. obesityBAT2D1NR3C2PIK3CG

Paper: PMC8085120
